Paper: PMC11593742
Gene lists read by software from the paper's tables and supplementary files (Rummagene). Names were converted to human gene symbols, whatever the organism studied; row order is not kept.

Column: ijms-25-11969.nxml-Table_1-Gene
Genes (10): FOXM1, PRC1, DTL, TOP2A, CDC6, KIFC1, HJURP, MELK, NEK2, MCM2
